Paper: PMC8636173 (part 5 of 7)
Source: Rummagene, which extracts columns of genes from supplementary tables. Genes are given as human symbols even where the study used another organism, and not in the table's order.

Column: mmc4.xlsx-Data_file_S3_tab_1-Unnamed_161
Caption: compared with mock controls and safe vector designs (Figures 2E, 2F, 2H, and 2I; **Table S3**)  Table S3. GSEA results for the 106 custom gene sets related to hematopoiesis and leukemia
Genes (36): ARX BRI3 BST2 CDK16 CHAF1A CHORDC1 CMTM1 CPS1 CST3 CYTL1 DOP1B DPY19L3 FGFR1 GCSH GUCY1A1 IFT54 JHY KLHDC8B LYZ MMP9 NPM2 PAQR4 PLAGL1 PLCB1 RANBP2 RPL6 SEC31B SERAC1 SORL1 STIM1 TBC1D8B TNP2 TRIR UPB1 VNN1 YBX3

Column: mmc4.xlsx-Data_file_S3_tab_1-Unnamed_162
Caption: compared with mock controls and safe vector designs (Figures 2E, 2F, 2H, and 2I; **Table S3**)  Table S3. GSEA results for the 106 custom gene sets related to hematopoiesis and leukemia
Genes (34): ADHFE1 AKAP19 ANK3 BAG1 BCAM CCNY CYP2S1 DLX6 FAM3C FKBP1B GSDMD ICA1 LIMA1 LRTOMT MANSC1 MTX1 MXD1 NT5E NUMB PTPN13 RASGRP1 RBPMS SEC61A2 SIGLEC5 SLC25A42 SLC38A10 SNTB1 SPTA1 SQOR SYNE1 TFPI TGIF1 TRAF3 VRK2

Column: mmc4.xlsx-Data_file_S3_tab_1-Unnamed_163
Caption: compared with mock controls and safe vector designs (Figures 2E, 2F, 2H, and 2I; **Table S3**)  Table S3. GSEA results for the 106 custom gene sets related to hematopoiesis and leukemia
Genes (35): ACSM3 AFF3 ANKRD34C ATL1 BMP8A CCDC136 CCM2 CEP68 CRIP1 DMKN DYNLT5 EIF4E3 EVI5 GABPB2 HLA-DPB1 IL2RB IMPA2 LGALS1 LRRC34 MYO7B NAAA PDE8A PELI3 PPOX PPP2R2A SELENON SLC2A4 SNX10 ST3GAL5 STON2 SUSD4 TTK UBR5 VDR ZNF83

Column: mmc4.xlsx-Data_file_S3_tab_1-Unnamed_164
Caption: compared with mock controls and safe vector designs (Figures 2E, 2F, 2H, and 2I; **Table S3**)  Table S3. GSEA results for the 106 custom gene sets related to hematopoiesis and leukemia
Genes (33): AGRN ARHGAP32 ATOX1 C5AR1 CAPN3 CCDC30 CCND2 CKS1B CP FANCL GABARAPL1 GCM1 HDAC9 HSH2D ICOSLG KBTBD12 KIF11 NT5C3A OR5M3 PNISR POLR2G PRMT2 PSMA2 R3HDM4 RAB27A SERPING1 SPO11 SSPN ST18 STK39 TBR1 UNG ZBTB24

Column: mmc4.xlsx-Data_file_S3_tab_1-Unnamed_165
Caption: compared with mock controls and safe vector designs (Figures 2E, 2F, 2H, and 2I; **Table S3**)  Table S3. GSEA results for the 106 custom gene sets related to hematopoiesis and leukemia
Genes (34): ANGPT2 BASP1 BST2 C12orf76 C1orf53 C6orf62 CCDC138 DPP4 ERBB3 FKBP9 HK2 IFI44L JAG2 KCNQ5 KLF8 LAMC1 LAPTM4B LGALS2 NKAIN2 NNMT OBSL1 OR1G1 PEG10 PFDN5 PPM1H PRKCH RPS12 SH2B1 SIRPB1 SYNE1 TCF15 UBE2N ZNF654 ZNF91

Column: mmc4.xlsx-Data_file_S3_tab_1-Unnamed_166
Caption: compared with mock controls and safe vector designs (Figures 2E, 2F, 2H, and 2I; **Table S3**)  Table S3. GSEA results for the 106 custom gene sets related to hematopoiesis and leukemia
Genes (34): ABCG2 AKR1C3 ALDH3B1 ARMCX2 ARRDC3 BCAS2 C19orf33 CD59 COL4A3 DOK2 HLA-C LAT2 MYO6 NAALAD2 NEO1 NLGN3 NPR3 OGFRL1 OOEP P2RX7 PCDHA13 PLEKHA5 POGK PRDM16 RPS5 SEMA3E SLC1A4 SLC36A4 SMTN SYNE2 TIMP1 TUBA4A U2AF2 VEZT

Column: mmc4.xlsx-Data_file_S3_tab_1-Unnamed_167
Caption: compared with mock controls and safe vector designs (Figures 2E, 2F, 2H, and 2I; **Table S3**)  Table S3. GSEA results for the 106 custom gene sets related to hematopoiesis and leukemia
Genes (35): ADK ANXA4 AOC3 ATP6V0A1 BZW1 CAVIN1 CLEC4E COL4A5 CPE DDX25 DLX2 DPY19L1 EFNB2 ELF1 FGL2 FPR3 GAGE1 GNA13 OTULINL PLEKHO1 PLP2 PPAT PTN RPP40 SF1 SHROOM3 SLC22A17 SLC25A5 SPAG5 TCF7L2 TESC TFEC TGM5 ZNF233 ZNF652

Column: mmc4.xlsx-Data_file_S3_tab_1-Unnamed_168
Caption: compared with mock controls and safe vector designs (Figures 2E, 2F, 2H, and 2I; **Table S3**)  Table S3. GSEA results for the 106 custom gene sets related to hematopoiesis and leukemia
Genes (35): ADA ALDH1L2 ARHGEF1 ATP1B1 CNN2 DAAM2 EIF2B4 EIF4EBP1 GSTK1 HES7 HPGDS IL7 KHDRBS3 LARGE1 LCE5A LIMS1 LTF MAGED1 NCAPD2 NME1 NOL3 OCRL PEAR1 REL RNF24 SLC13A4 SLC25A27 SLC4A1 SNRPE STRADB TINAGL1 TRIM7 TTC14 UFM1 XKR8

Column: mmc4.xlsx-Data_file_S3_tab_1-Unnamed_169
Caption: compared with mock controls and safe vector designs (Figures 2E, 2F, 2H, and 2I; **Table S3**)  Table S3. GSEA results for the 106 custom gene sets related to hematopoiesis and leukemia
Genes (33): ADHFE1 ADSS1 AP3B1 ARHGEF7 AVP CAT E2F5 EIF3I FGFBP2 GDF3 GNS H3C2 LRP10 MMP28 NASP OPRL1 PRR15 PRR16 PTK7 RAPGEF3 S100A10 SAV1 SHISA4 SLC35D1 SLC43A3 TC2N TFF2 TIMP1 TLE2 TMC8 TNFRSF21 VDAC1 WHAMM

Column: mmc4.xlsx-Data_file_S3_tab_1-Unnamed_170
Caption: compared with mock controls and safe vector designs (Figures 2E, 2F, 2H, and 2I; **Table S3**)  Table S3. GSEA results for the 106 custom gene sets related to hematopoiesis and leukemia
Genes (34): ADAM32 ATG2A CALCA CCDC28B DMD FAM171B FLNA GNA14 GNAI1 IL1RAP LDHB LOC391322 LRCH2 LRRC8C MARCKS MCM2 MFSD1 MITF MTDH NOL4 PDE4A PLS1 RTKN SAMHD1 SERF1B SLC30A1 SLCO2A1 SPINDOC TMEM106B TMEM154 TRDN TRIM38 USP44 UST

Column: mmc4.xlsx-Data_file_S3_tab_1-Unnamed_171
Caption: compared with mock controls and safe vector designs (Figures 2E, 2F, 2H, and 2I; **Table S3**)  Table S3. GSEA results for the 106 custom gene sets related to hematopoiesis and leukemia
Genes (34): ABCB4 ABCB7 AGPAT2 AGTR1 AKAP17A AP3M1 APOE BCAS2 BIK CARD9 CCK CCL27 CCNJL CEMIP2 CHRNA6 CSTA DAB2IP DSEL DSG2 GRAP2 IFNAR2 IGSF6 PDIA5 PIK3R5 RPL31 SLC2A10 SMARCD3 SPOPL SRGAP3 SRSF3 SYT12 WDR24 ZKSCAN7 ZNF713

Column: mmc4.xlsx-Data_file_S3_tab_1-Unnamed_172
Caption: compared with mock controls and safe vector designs (Figures 2E, 2F, 2H, and 2I; **Table S3**)  Table S3. GSEA results for the 106 custom gene sets related to hematopoiesis and leukemia
Genes (33): CD9 CHRM3 CNIH3 CRISPLD1 CUL4A DEDD DOK4 EPOR FCGR2A FNDC11 H2BC21 HACD1 IL2 INPP5J IVL KYNU LIMK2 MCHR2 MPPE1 NAA16 NETO2 PAM PDE4D PELI3 PTGER4 SNRNP48 SUV39H2 TCOF1 TMC2 TMEM216 UBA7 WDR26 ZNF354A

Column: mmc4.xlsx-Data_file_S3_tab_1-Unnamed_173
Caption: compared with mock controls and safe vector designs (Figures 2E, 2F, 2H, and 2I; **Table S3**)  Table S3. GSEA results for the 106 custom gene sets related to hematopoiesis and leukemia
Genes (33): ABCC1 ATF7IP2 CD14 COL6A2 CPNE7 EMX1 ERCC2 ERG EXTL2 FCGR2C FGL1 GNG11 HADH HOXB4 IFI6 LYVE1 NLRP3 PGCKA1 PKD2 PKIA PNP PTGR2 RUVBL1 SNRNP70 STEAP4 TFPI TGFB1 TJP1 TMEM109 TMEM9 TNNT1 TTC14 TXNRD1

Column: mmc4.xlsx-Data_file_S3_tab_1-Unnamed_174
Caption: compared with mock controls and safe vector designs (Figures 2E, 2F, 2H, and 2I; **Table S3**)  Table S3. GSEA results for the 106 custom gene sets related to hematopoiesis and leukemia
Genes (33): BACH2 CLEC7A ECE2 EFHC2 ERC1 GPAT2 HSPE1 HYCC2 IL27 IMPDH1 KLRG1 LAPTM4B LILRA3 MMRN2 P3H3 PFN2 PHTF2 PNLIPRP3 PSAP RAB38 RO60 ROBO1 SAXO6 SMPDL3B SPO11 STAP2 TBC1D24 TREM1 TSPAN15 UBE2E2 VBP1 WT1 ZNF528

Column: mmc4.xlsx-Data_file_S3_tab_1-Unnamed_175
Caption: compared with mock controls and safe vector designs (Figures 2E, 2F, 2H, and 2I; **Table S3**)  Table S3. GSEA results for the 106 custom gene sets related to hematopoiesis and leukemia
Genes (32): ABCB1 ACAD8 ASB11 CD163 CREG1 DDAH2 DHCR7 DNAAF11 DUSP16 EEF2 GFOD1 GPR87 HERPUD2 IFI35 IQGAP2 KCNT2 LYSMD1 MAT2A MDH1B NFE2 NRBF2 PABPC1 PARM1 PDE2A PDGFRB PEBP1 RBP1 RSU1 S100A11 SRSF5 SYDE1 TCEAL1

Column: mmc4.xlsx-Data_file_S3_tab_1-Unnamed_176
Caption: compared with mock controls and safe vector designs (Figures 2E, 2F, 2H, and 2I; **Table S3**)  Table S3. GSEA results for the 106 custom gene sets related to hematopoiesis and leukemia
Genes (30): ANTXR2 ATP2A3 BEX4 CD1E CD4 DEFB128 DNAJB14 DTYMK EAF2 FPGS GALNT7 GPR85 ISG15 KBTBD8 LRRTM2 MCF2 MOBP PPIF PTHLH RANBP6 S100A8 SCRIB SLA2 SRSF6 SULT1A1 SWAP70 TNFAIP2 TNFRSF9 TRIM65 ZDHHC15

Column: mmc4.xlsx-Data_file_S3_tab_1-Unnamed_177
Caption: compared with mock controls and safe vector designs (Figures 2E, 2F, 2H, and 2I; **Table S3**)  Table S3. GSEA results for the 106 custom gene sets related to hematopoiesis and leukemia
Genes (33): BET1 CD8A CNTNAP1 DNPH1 DYNC2LI1 EGR3 FAM174A GPM6A GUCY1A1 HSPA1A IGLL5 INF2 ITGB2 KIF27 LY9 MAGEB2 NBEA NCK2 PCDHA7 PDE9A PRDX1 PRR15 PTGS1 SLC40A1 SOX8 SPTLC3 SRD5A3 SRRM3 STK25 STK32C TTF2 VASP VKORC1

Column: mmc4.xlsx-Data_file_S3_tab_1-Unnamed_178
Caption: compared with mock controls and safe vector designs (Figures 2E, 2F, 2H, and 2I; **Table S3**)  Table S3. GSEA results for the 106 custom gene sets related to hematopoiesis and leukemia
Genes (32): ACSF2 ARHGEF35 ATP6V0A4 CDK14 CDK5R1 CENPV CFAP263 FARP1 FLT3 GATA2 GBP7 HLA-DQB1 HLF IQCB1 ISYNA1 KCNK5 LIN7A LTBP3 LY6K OR5M9 PDE4DIP PECAM1 SERF1B SPINT2 STIM1 SUMO1 SYNE1 TAF4B TSPAN8 TSPO UQCC4 VCL

Column: mmc4.xlsx-Data_file_S3_tab_1-Unnamed_179
Caption: compared with mock controls and safe vector designs (Figures 2E, 2F, 2H, and 2I; **Table S3**)  Table S3. GSEA results for the 106 custom gene sets related to hematopoiesis and leukemia
Genes (33): ACBD3 C1D CCDC9B CDK1 CTTN EFNB1 FLRT1 FTH1 HCLS1 IL21R IL6ST MDFIC MTF2 NUMA1 PARD3 PDCD2L PPM1B PSMG1 QRFP RAP1A RERE SEC14L1 SERPINB8 SIGLEC16 SMN1 STK32B TAF1D TIMP1 TMEM14A TSLIG3B VCX3B WIPI1 ZBTB46

Column: mmc4.xlsx-Data_file_S3_tab_1-Unnamed_180
Caption: compared with mock controls and safe vector designs (Figures 2E, 2F, 2H, and 2I; **Table S3**)  Table S3. GSEA results for the 106 custom gene sets related to hematopoiesis and leukemia
Genes (33): ATG16L1 CCDC88B CD302 CFDP1 CLDN5 DNAH5 EFNA1 FADS3 FOSB GATA1 H2AC18 KIT MFSD2B MTURN MUC1 MYRF NFIB NUDT11 PARP14 PLEKHA5 PRX RAD18 SH3BP4 SRSF8 ST6GALNAC2 TBC1D12 TCEAL9 THBS1 TRIM34 TTC8 VPS13A XDH ZNF681

Column: mmc4.xlsx-Data_file_S3_tab_1-Unnamed_181
Caption: compared with mock controls and safe vector designs (Figures 2E, 2F, 2H, and 2I; **Table S3**)  Table S3. GSEA results for the 106 custom gene sets related to hematopoiesis and leukemia
Genes (33): AIP ANKRD28 ANXA10 ANXA5 CACNB2 CER1 GNL3 GOLGA2 IFI44 KAZALD1 MAGEE1 MAPRE2 MED12 NWD1 OSER1 PNP PRRG3 QTRT2 SELENON SEMA4A SLC2A1 SLC6A3 SMOX SRC STK17B SUCO TBKBP1 TRIM14 TSPYL5 VPS72 YPEL2 ZBTB7B ZFAND6

Column: mmc4.xlsx-Data_file_S3_tab_1-Unnamed_182
Caption: compared with mock controls and safe vector designs (Figures 2E, 2F, 2H, and 2I; **Table S3**)  Table S3. GSEA results for the 106 custom gene sets related to hematopoiesis and leukemia
Genes (31): BIRC5 CALR CEP63 CHRDL1 CTHRC1 FRAT2 GCA HK1 HLA-DMA HPN HPSE IFIT3 ITM2A JAZF1 LGALSL MSH6 NARS2 NME5 NR3C1 OCLN OR8D1 PDLIM5 PELO POGLUT2 POU5F1 RRBP1 SLIT1 SPIC TGFB1I1 XPR1 ZNF414

Column: mmc4.xlsx-Data_file_S3_tab_1-Unnamed_183
Caption: compared with mock controls and safe vector designs (Figures 2E, 2F, 2H, and 2I; **Table S3**)  Table S3. GSEA results for the 106 custom gene sets related to hematopoiesis and leukemia
Genes (33): AFF3 CNST DCAF12L1 DPY19L2 ETV5 FAM110C FOXO3 GABBR1 GJA5 GLMP GRIP2 HIF3A IL6ST IRF8 KITLG LMTK2 LRCH2 LYST NUDT3 PARD3B PARP12 PCNA PDC PIK3C2A PLEKHG3 RPS7 S100A6 SP110 TLCD1 VAT1 ZFP36L1 ZMPSTE24 ZMYM3

Column: mmc4.xlsx-Data_file_S3_tab_1-Unnamed_184
Caption: compared with mock controls and safe vector designs (Figures 2E, 2F, 2H, and 2I; **Table S3**)  Table S3. GSEA results for the 106 custom gene sets related to hematopoiesis and leukemia
Genes (33): BGN CD151 CTSA DENND6B ERMP1 F2 FAM209A FAM43A FBLN1 FBXO30 FPR1 GLIS2 GNA13 GPR137B HAS3 ICAM3 LPAR2 LRRTM4 OAS2 PER3 PIM2 PPP2R5C RPUSD3 RRAGD SHC1 SLC35G2 SLTM SMARCA1 STARD13 TCF7L1 TIAM1 TMTC4 TNXB

Column: mmc4.xlsx-Data_file_S3_tab_1-Unnamed_185
Caption: compared with mock controls and safe vector designs (Figures 2E, 2F, 2H, and 2I; **Table S3**)  Table S3. GSEA results for the 106 custom gene sets related to hematopoiesis and leukemia
Genes (29): ACAA2 ADCY3 ADCY9 ARHGAP21 BCAS4 BRWD1 CITED2 CLIP3 FAAP20 ITM2A ITPK1 LTB MRTO4 MYBL1 PBX1 PCTP PPP1R3B PSMD10 PYGO2 RSBN1L SGK1 SHD SLC25A30 TMEM37 TNFSF4 TRMT11 UNC13A VAV3 ZBTB8A

Column: mmc4.xlsx-Data_file_S3_tab_1-Unnamed_186
Caption: compared with mock controls and safe vector designs (Figures 2E, 2F, 2H, and 2I; **Table S3**)  Table S3. GSEA results for the 106 custom gene sets related to hematopoiesis and leukemia
Genes (32): ADD2 ALCAM BCL6 BPGM CPPED1 CSTF2T CTSO EIF2S2 ERAL1 FAM110A GKN1 IFT81 IGFBP3 IMPG1 ITM2C LRFN5 LRTOMT MECOM MINPP1 NEK5 NR2C1 PGK1 QSER1 RGS2 SLC22A3 SLC38A12 SSR1 TAF1 TNIP2 TSC22D3 ZNF460 ZWINT

Column: mmc4.xlsx-Data_file_S3_tab_1-Unnamed_187
Caption: compared with mock controls and safe vector designs (Figures 2E, 2F, 2H, and 2I; **Table S3**)  Table S3. GSEA results for the 106 custom gene sets related to hematopoiesis and leukemia
Genes (32): ACSL1 ANXA3 CD320 CDK14 CEP112 CSRP1 CST7 CTDSPL DACH2 DEDD DNAAF3 FRY LSM5 MBNL2 MED15 MED21 MSRB3 NDST2 OASL OSBPL3 PARD3B PRPS1 RBM11 RFC4 RHOC SLC16A9 SLC25A4 TEX14 TMSB10 TNNI3 UCHL1 ZNF709

Column: mmc4.xlsx-Data_file_S3_tab_1-Unnamed_188
Caption: compared with mock controls and safe vector designs (Figures 2E, 2F, 2H, and 2I; **Table S3**)  Table S3. GSEA results for the 106 custom gene sets related to hematopoiesis and leukemia
Genes (31): AFTPH ANKRD55 ASPH BLNK CA13 CCNC CD1D DAB2 DSP GNAI1 GRP IL18 LXN MOSPD2 MRC2 NAA16 NR4A2 PEG3 PPP1R16B PROK2 RNASET2 RNF128 SCML1 SEL1L3 STX16 TRIM47 TRIM6 UGP2 UPK3A USP46 ZNF175

Column: mmc4.xlsx-Data_file_S3_tab_1-Unnamed_189
Caption: compared with mock controls and safe vector designs (Figures 2E, 2F, 2H, and 2I; **Table S3**)  Table S3. GSEA results for the 106 custom gene sets related to hematopoiesis and leukemia
Genes (32): ATP12A CCDC112 CDKN1A CGNL1 COL4A1 DDX3Y DENND2C DLX2 FBXO21 FMNL1 FOXA3 GPR161 LAMP2 LGMN MTFP1 NLGN3 OR6X1 PGAP1 PPM1M PTP4A3 RUNX2 SEPHS2 SPON2 SUSD2 TBX5 TRPC1 TSLP UBTD1 USP44 WASHC4 XPNPEP2 ZP3

Column: mmc4.xlsx-Data_file_S3_tab_1-Unnamed_190
Caption: compared with mock controls and safe vector designs (Figures 2E, 2F, 2H, and 2I; **Table S3**)  Table S3. GSEA results for the 106 custom gene sets related to hematopoiesis and leukemia
Genes (31): ADCY6 ANKRD6 BDH2 BNIPL COL4A2 ERLIN1 ERLIN2 F11R FAM111A FKBP5 GAR1 GCA HACD4 HOXA5 JUP KIF16B KLRF1 OR1J2 OR2D2 PHF20L1 PIK3R1 PRMT2IP SNX17 SPIB SUCO SUN3 TRIP6 TUBB4A VEGFC VWDE ZNF76

Column: mmc4.xlsx-Data_file_S3_tab_1-Unnamed_191
Caption: compared with mock controls and safe vector designs (Figures 2E, 2F, 2H, and 2I; **Table S3**)  Table S3. GSEA results for the 106 custom gene sets related to hematopoiesis and leukemia
Genes (32): ACY1 ADK AEBP1 AP1S2 ARID2 BCAS2 CD8B CHD1 COL12A1 FAM107A KIF3C KIF4A LUZP4 MIDN MYEOV NIP7 PER3 PHGDH PLEKHA6 PNMA6A POLB RANBP2 RAPGEF2 SAMD12 SPIN4 TIMCC TMEFF1 TMPO TRAPPC5 TUFT1 VRK2 ZNF514

Column: mmc4.xlsx-Data_file_S3_tab_1-Unnamed_192
Caption: compared with mock controls and safe vector designs (Figures 2E, 2F, 2H, and 2I; **Table S3**)  Table S3. GSEA results for the 106 custom gene sets related to hematopoiesis and leukemia
Genes (33): ADSS1 ARSG C17orf78 CD36 CEACAM8 CTSC FCGRT GNAI1 GSTA4 H2AC16 HOXB5 KNSTRN LAIR2 LGALS8 LMAN1 LRP1 MR1 MREG NFKBIL1 PALD1 PDLIM7 PKD2 PPP1R15B PRMT1 RAB34 RAB35 RNF34 RPLP1 RPP30 SLC25A48 SORBS2 UBA7 WSCD2

Column: mmc4.xlsx-Data_file_S3_tab_1-Unnamed_193
Caption: compared with mock controls and safe vector designs (Figures 2E, 2F, 2H, and 2I; **Table S3**)  Table S3. GSEA results for the 106 custom gene sets related to hematopoiesis and leukemia
Genes (30): ATP2C1 BBLN BNIPL BTBD3 CAVIN2 CP DKK3 KIAA0825 MBNL1 MEST MMP15 MPZL2 MRPL39 MRPL41 MSX2 NIPAL1 NUP50 RSAD2 SLA2 SLC11A1 SLIT3 SMIM24 SSX2IP TGFB1 TIFAB TLE5 TRAPPC12 UPP1 USP27X ZNF205

Column: mmc4.xlsx-Data_file_S3_tab_1-Unnamed_194
Caption: compared with mock controls and safe vector designs (Figures 2E, 2F, 2H, and 2I; **Table S3**)  Table S3. GSEA results for the 106 custom gene sets related to hematopoiesis and leukemia
Genes (29): ALOX5AP CAMK1D CDKN2D CEP85L CLEC9A COL10A1 CREM CXorf38 CYBA DDT DDX60L EVI2A FBLN2 HSPB1 N4BP2 NEXN PDE4DIP PLD3 PRDM5 PTPN14 RASGRP3 ST6GALNAC4 TDP1 TIMM8B TNIK TPK1 USP10 VASN ZNF185

Column: mmc4.xlsx-Data_file_S3_tab_1-Unnamed_195
Caption: compared with mock controls and safe vector designs (Figures 2E, 2F, 2H, and 2I; **Table S3**)  Table S3. GSEA results for the 106 custom gene sets related to hematopoiesis and leukemia
Genes (30): ABCF1 ACSL6 BCL11A BMERB1 CCNG1 CDC20 CDCP1 DHRS12 EPHB1 GK IDS ITFG1 JAM3 KLHL23 LAIR2 MARS2 NAPRT NBL1 NEURL1 NUP42 OCIAD1 RAB30 RPS21 SELENOK SPATA6 TBX2 TGFBRAP1 TNFAIP6 VILL ZMYM5

Column: mmc4.xlsx-Data_file_S3_tab_1-Unnamed_196
Caption: compared with mock controls and safe vector designs (Figures 2E, 2F, 2H, and 2I; **Table S3**)  Table S3. GSEA results for the 106 custom gene sets related to hematopoiesis and leukemia
Genes (30): ACAD9 ACSS3 APOOL ARGLU1 COA3 CRISPLD1 CXCL3 DIPK1B DKKL1 DPYD ESCO1 FILIP1 LDAF1 LPAR6 LSM14B MED16 MRC2 MTF2 OAS3 PASK PCTP PFN2 PLCG1 RALB S100Z SLC4A10 TNFSF13 TRH TRPC6 WDFY1

Column: mmc4.xlsx-Data_file_S3_tab_1-Unnamed_197
Caption: compared with mock controls and safe vector designs (Figures 2E, 2F, 2H, and 2I; **Table S3**)  Table S3. GSEA results for the 106 custom gene sets related to hematopoiesis and leukemia
Genes (30): ACOT7 BLM BMP1 CAPG CARHSP1 CLEC10A CNN1 CRHBP DCANP1 F11R FAM89A GIMAP1 GNA13 HIP1 LYSMD2 NBEA NEBL NRARP PDGFD PHACTR4 PNMA8A PNN PSAP RFX2 SAMD13 SAXO6 SCML1 SENP1 TGFB1I1 TMF1

Column: mmc4.xlsx-Data_file_S3_tab_1-Unnamed_198
Caption: compared with mock controls and safe vector designs (Figures 2E, 2F, 2H, and 2I; **Table S3**)  Table S3. GSEA results for the 106 custom gene sets related to hematopoiesis and leukemia
Genes (33): ACP6 ALG1 ASAP1 CALML4 CDC25B CNTNAP3 COL5A1 DEPP1 DGCR2 GJA1 GZMA HEXB IGLL1 ITGA9 ITGAV MPP7 NIP7 PANX1 PPM1J RAB13 RPL27A RPS7 SCT SDR9C7 SLCO3A1 SPG11 STAG2 STEAP4 THY1 TMED7 WSB1 XK ZHX2

Column: mmc4.xlsx-Data_file_S3_tab_1-Unnamed_199
Caption: compared with mock controls and safe vector designs (Figures 2E, 2F, 2H, and 2I; **Table S3**)  Table S3. GSEA results for the 106 custom gene sets related to hematopoiesis and leukemia
Genes (30): ABI3BP ARHGEF18 BAX CALHM6 CCDC9B CRISPLD2 CUX1 DEK DUSP6 DUT IFRD2 LY6S MVK NEO1 NPTXR PDK1 PER3 PPARGC1A RNF149 SELENOW SIPA1L1 SLC8A3 TMEM106B TNNI2 TRAPPC3 TUBA4A ZBED3 ZBED6 ZKSCAN1 ZNF85

Column: mmc4.xlsx-Data_file_S3_tab_1-Unnamed_200
Caption: compared with mock controls and safe vector designs (Figures 2E, 2F, 2H, and 2I; **Table S3**)  Table S3. GSEA results for the 106 custom gene sets related to hematopoiesis and leukemia
Genes (32): ADNP2 AMY1A BID CBR3 CD2 CYTH4 DBI DNAAF8 GABARAPL2 GART GCOM1 GSTA4 HEXIM1 JUNB LRIG1 LRRC34 MAGED2 MMP16 NOP56 OR1L6 PLCXD1 PSMA5 RBM7 RHOC RRAD SLC16A14 SLC7A3 SPIN1 TARS2 TK2 ZDHHC1 ZNF705G

Column: mmc4.xlsx-Data_file_S3_tab_1-Unnamed_201
Caption: compared with mock controls and safe vector designs (Figures 2E, 2F, 2H, and 2I; **Table S3**)  Table S3. GSEA results for the 106 custom gene sets related to hematopoiesis and leukemia
Genes (27): ASGR1 CATSPER1 CENPM CHRNA3 EXOC6B HLA-DMA HYPK KANK1 MAPK7 MBNL2 MTARC1 MTHFD2L NENF NWD1 PRDX1 PTGS2 RELB REXO2 RUVBL2 SPRR1A SSBP2 TMEFF1 TNFAIP3 UBE2C YPEL5 ZFC3H1 ZNF438

Column: mmc4.xlsx-Data_file_S3_tab_1-Unnamed_202
Caption: compared with mock controls and safe vector designs (Figures 2E, 2F, 2H, and 2I; **Table S3**)  Table S3. GSEA results for the 106 custom gene sets related to hematopoiesis and leukemia
Genes (23): ADA2 ALDOC AURKA C1S CCR1 CCSER1 CD9 CGRRF1 EIF4EBP1 FBXO46 FNTB GEMIN7 GUCY1A1 GUCY1B1 H2BC21 LPIN1 MIF OTUB1 PIGL RYK SLC22A15 UBE2C ZFP69

Column: mmc4.xlsx-Data_file_S3_tab_1-Unnamed_203
Caption: compared with mock controls and safe vector designs (Figures 2E, 2F, 2H, and 2I; **Table S3**)  Table S3. GSEA results for the 106 custom gene sets related to hematopoiesis and leukemia
Genes (23): AGO4 BLMH CAMKK1 CBX5 CISH CNN3 CRELD1 CXCR3 DGKD GCNT2 HLA-DPA1 HYAL3 MMP1 NOP10 PTRH1 PYHIN1 ROCK2 SYNGR1 TM6SF2 TPM3 TRAPPC2L ZC2HC1A ZNF827

Column: mmc4.xlsx-Data_file_S3_tab_1-Unnamed_204
Caption: compared with mock controls and safe vector designs (Figures 2E, 2F, 2H, and 2I; **Table S3**)  Table S3. GSEA results for the 106 custom gene sets related to hematopoiesis and leukemia
Genes (22): ADSS1 ARHGEF17 CCR7 CNKSR3 CTPS2 DAPK1 FABP5 FREM1 GGA1 GIMAP7 ITGB1BP1 KIAA0513 RAI14 RHBDF1 RORA SCML2 SUPT5H TGIF2 TIMM44 TMEM140 TMEM200A ZFHX3

Column: mmc4.xlsx-Data_file_S3_tab_1-Unnamed_205
Caption: compared with mock controls and safe vector designs (Figures 2E, 2F, 2H, and 2I; **Table S3**)  Table S3. GSEA results for the 106 custom gene sets related to hematopoiesis and leukemia
Genes (23): ANKRD6 CAMK4 CREB1 CSNK1D DHCR7 DKKL1 DRC11 HDC LZTFL1 MBD5 MED14 MYEF2 NMI PHLDB2 RIPK2 RNASE2 RYBP SLC22A17 SULF2 SYPL1 TMPRSS11D VMP1 ZIC3

Column: mmc4.xlsx-Data_file_S3_tab_1-Unnamed_206
Caption: compared with mock controls and safe vector designs (Figures 2E, 2F, 2H, and 2I; **Table S3**)  Table S3. GSEA results for the 106 custom gene sets related to hematopoiesis and leukemia
Genes (22): ANGPTL1 CCND2 CDKN2C CLEC12A COL3A1 CPVL CXCL2 DAPP1 DHX38 DMWD KNTC1 MAGEH1 MRPS18B PARVB PGLYRP1 PLCB1 PROM1 RCBTB2 SLC35E1 TFPI UNC5CL ZFR2

Column: mmc4.xlsx-Data_file_S3_tab_1-Unnamed_207
Caption: compared with mock controls and safe vector designs (Figures 2E, 2F, 2H, and 2I; **Table S3**)  Table S3. GSEA results for the 106 custom gene sets related to hematopoiesis and leukemia
Genes (20): ADGRA3 ADTRP AQP10 ARHGAP26 F13A1 GLIPR1 GRIK2 IFI6 NDN NIPSNAP1 PLS3 PPP1R15B RCN1 RFX6 RNF144A SATB1 THSD1 TST VDAC3 ZSCAN18

Column: mmc4.xlsx-Data_file_S3_tab_1-Unnamed_208
Caption: compared with mock controls and safe vector designs (Figures 2E, 2F, 2H, and 2I; **Table S3**)  Table S3. GSEA results for the 106 custom gene sets related to hematopoiesis and leukemia
Genes (20): AASS CDK4 CSAG1 FCGR3B FCMR FOXN3 GRIP2 HLA-C LRP1 MAPKAPK3 MYO19 PA2G4 PPM1G RNF39 SLC25A16 SULT1A1 TFDP2 UBR7 UBTD1 ZFP37

Column: mmc4.xlsx-Data_file_S3_tab_1-Unnamed_209
Caption: compared with mock controls and safe vector designs (Figures 2E, 2F, 2H, and 2I; **Table S3**)  Table S3. GSEA results for the 106 custom gene sets related to hematopoiesis and leukemia
Genes (22): ADRA2C CATSPERB CDC14B CFAP119 CFAP299 CTSB CXADR FKBP6 GNB4 HLA-DPB1 KLF9 KRAS MRPS34 MYOF NDUFA12 PCDHB9 PLCB4 PPEF2 RANBP2 RGS1 SLAMF1 ZNF302

Column: mmc4.xlsx-Data_file_S3_tab_1-Unnamed_210
Caption: compared with mock controls and safe vector designs (Figures 2E, 2F, 2H, and 2I; **Table S3**)  Table S3. GSEA results for the 106 custom gene sets related to hematopoiesis and leukemia
Genes (23): ACTA2 ANKRD6 ARID2 ASPH ATG4C ATP8B1 BANK1 CARD14 CARMIL1 CFAP418 ENTPD1 FSCN1 GOT2 GRAP GUCY1A1 LIMCH1 LYPLA1 PCDH10 RNF180 RPS17 SMARCD1 THEMIS TP53I3

Column: mmc4.xlsx-Data_file_S3_tab_1-Unnamed_211
Caption: compared with mock controls and safe vector designs (Figures 2E, 2F, 2H, and 2I; **Table S3**)  Table S3. GSEA results for the 106 custom gene sets related to hematopoiesis and leukemia
Genes (19): ARHGAP6 ATXN3 AXL BCAT1 DIPK1A FREM1 IGF2R NCOA6 PKMYT1 SESN1 SLC37A1 SMARCA2 SNCA SPATS2 TFAP4 THRB TRIB1 ZNF610 ZNF785

Column: mmc4.xlsx-Data_file_S3_tab_1-Unnamed_212
Caption: compared with mock controls and safe vector designs (Figures 2E, 2F, 2H, and 2I; **Table S3**)  Table S3. GSEA results for the 106 custom gene sets related to hematopoiesis and leukemia
Genes (22): ADPRH AHNAK APOF CACNB2 CIBAR1 CLDN12 DLG2 DNAJC16 FGD5 HK1 IFI30 MYD88 PDE7A RAD54L RGMB RPS23 SLC23A1 SNRNP40 TMEM45A TSC22D4 TTC21B ZNF205

Column: mmc4.xlsx-Data_file_S3_tab_1-Unnamed_213
Caption: compared with mock controls and safe vector designs (Figures 2E, 2F, 2H, and 2I; **Table S3**)  Table S3. GSEA results for the 106 custom gene sets related to hematopoiesis and leukemia
Genes (23): APLP2 CFD DEK EDARADD EDNRB ELMO1 FTH1 GJA1 HMGA2 IPO7 LAGE3 MAGEC2 MN1 NDUFS6 PIK3IP1 PKP2 PPA1 PROM1 PTPN13 SCARF1 SERPINB2 SNORC STYK1

Column: mmc4.xlsx-Data_file_S3_tab_1-Unnamed_214
Caption: compared with mock controls and safe vector designs (Figures 2E, 2F, 2H, and 2I; **Table S3**)  Table S3. GSEA results for the 106 custom gene sets related to hematopoiesis and leukemia
Genes (19): ACAA2 AQP7 ASB7 CATSPER2 CHAF1A CHRDL1 EEIG1 G3BP2 H1-1 HLA-DMB MORN2 NR2C1 ORC6 OTX2 PHLPP1 SOD2 SOS1 SPIB TLE6

Column: mmc4.xlsx-Data_file_S3_tab_1-Unnamed_215
Caption: compared with mock controls and safe vector designs (Figures 2E, 2F, 2H, and 2I; **Table S3**)  Table S3. GSEA results for the 106 custom gene sets related to hematopoiesis and leukemia
Genes (22): ACY3 AKT2 BCL11A CD96 CYCS DPYSL3 EEF2 EFHC2 FAIM FCAR H3-4 HMHB1 MAPKAPK3 MME MMP2 MTHFD2L PFN2 PLEKHA8 S100A9 SCRIB TTC39B ZMYND8

Column: mmc4.xlsx-Data_file_S3_tab_1-Unnamed_216
Caption: compared with mock controls and safe vector designs (Figures 2E, 2F, 2H, and 2I; **Table S3**)  Table S3. GSEA results for the 106 custom gene sets related to hematopoiesis and leukemia
Genes (22): ACTL6A ANKRD28 APBB1 DDAH2 ESYT1 FADS1 HACD4 HEATR5A LY9 MACROD1 NDN NDUFA11 NDUFA12 PATJ PHLDA2 PRSS35 RNF125 SLC15A3 SLC7A8 TSHR TUB UBE2F

Column: mmc4.xlsx-Data_file_S3_tab_1-Unnamed_217
Caption: compared with mock controls and safe vector designs (Figures 2E, 2F, 2H, and 2I; **Table S3**)  Table S3. GSEA results for the 106 custom gene sets related to hematopoiesis and leukemia
Genes (22): AK4 AKAP13 CDC7 CDCA4 CHPT1 CLEC2L CLN5 CMTM5 EID3 IGF2R LEF1 PDK3 PGRMC1 RHOBTB3 ROBO4 RPS6KA3 SCN2A SHANK3 SLC27A2 SLC4A11 TOX VLDLR

Column: mmc4.xlsx-Data_file_S3_tab_1-Unnamed_218
Caption: compared with mock controls and safe vector designs (Figures 2E, 2F, 2H, and 2I; **Table S3**)  Table S3. GSEA results for the 106 custom gene sets related to hematopoiesis and leukemia
Genes (19): AREG ATP5MC2 CD46 CDKN3 CLCN5 CSF3R GULP1 HOMER2 IL1B KMT2A NCAPD2 NUDT11 OFD1 RARRES2 S100A12 SCRIB SLC30A3 SNCB SUGP2

Column: mmc4.xlsx-Data_file_S3_tab_1-Unnamed_219
Caption: compared with mock controls and safe vector designs (Figures 2E, 2F, 2H, and 2I; **Table S3**)  Table S3. GSEA results for the 106 custom gene sets related to hematopoiesis and leukemia
Genes (20): ALDH1A1 CPD GABRE ID3 KLF2 KYAT3 MCM6 MCM8 MED13L MPZL2 MS4A1 NBAS PKMYT1 PLEKHA5 SIAH2 SMARCD2 SPON2 TNPO1 TRIB3 TTC8

Column: mmc4.xlsx-Data_file_S3_tab_1-Unnamed_220
Caption: compared with mock controls and safe vector designs (Figures 2E, 2F, 2H, and 2I; **Table S3**)  Table S3. GSEA results for the 106 custom gene sets related to hematopoiesis and leukemia
Genes (21): ARHGAP45 AVL9 B3GNT3 CAD CRMP1 EFHC2 HMGA2 LAIR2 LGALS1 LGALS3 NDRG4 NME2 PRKCA RIT2 SMAD1 TACC3 TALDO1 TMEM185A TRIB1 VIP ZNF618

Column: mmc4.xlsx-Data_file_S3_tab_1-Unnamed_221
Caption: compared with mock controls and safe vector designs (Figures 2E, 2F, 2H, and 2I; **Table S3**)  Table S3. GSEA results for the 106 custom gene sets related to hematopoiesis and leukemia
Genes (20): ACKR3 ASAH2 BARX1 CAVIN2 CD27 CD74 CLTA ERCC6L HBG1 NKG7 NQO2 SKI SPART TAGLN2 TCAF1 UCHL3 VAMP5 VPS13D ZMPSTE24 ZNF766

Column: mmc4.xlsx-Data_file_S3_tab_1-Unnamed_222
Caption: compared with mock controls and safe vector designs (Figures 2E, 2F, 2H, and 2I; **Table S3**)  Table S3. GSEA results for the 106 custom gene sets related to hematopoiesis and leukemia
Genes (20): CACNB2 CAMKK2 CENPT EPHA4 ERP29 FAM216A HMGA2 MCF2L2 MPL PHTF2 RORA RPL32 TIMP3 TMEM126A TMEM38B TNFRSF21 TUBA4A UBLCP1 WDR90 ZNF34

Column: mmc4.xlsx-Data_file_S3_tab_1-Unnamed_223
Caption: compared with mock controls and safe vector designs (Figures 2E, 2F, 2H, and 2I; **Table S3**)  Table S3. GSEA results for the 106 custom gene sets related to hematopoiesis and leukemia
Genes (22): CD109 CTBP1 DAZL DCTPP1 DDAH2 EHD2 EIF3A FANCI GPR183 HFE ITGAV KIAA0513 KLHL13 SFTPD ST13 TBC1D20 TMTC2 TRIM2 UNG VEGFD VSIG1 YPEL2

Column: mmc4.xlsx-Data_file_S3_tab_1-Unnamed_224
Caption: compared with mock controls and safe vector designs (Figures 2E, 2F, 2H, and 2I; **Table S3**)  Table S3. GSEA results for the 106 custom gene sets related to hematopoiesis and leukemia
Genes (23): ADAM8 BIVM CBX3 CCNB1IP1 CD3D DNASE1L1 GSPT2 GTPBP6 IFI44 ITGAV MOK MPST MYO1F NPM1 NRN1 PPP1R7 SDC2 SKIC8 STUM SUN1 TRIM14 USP44 VIM
